Paper: PMC10949234
Gene lists read by software from the paper's tables and supplementary files (Rummagene). Names were converted to human gene symbols, whatever the organism studied; row order is not kept.

Column: jo3c02868_si_001.pdf-8-Unnamed_0; jo3c02868_si_001.pdf-9-Unnamed_0; jo3c02868_si_001.pdf-10-Unnamed_0; jo3c02868_si_001.pdf-11-Unnamed_0; jo3c02868_si_001.pdf-12-Unnamed_0; and 1 more
Genes (10): C3, C4A, F12, H1-0, C2, C6, C5, MAMLD1, HSPB8, FOXRED1

Column: jo3c02868_si_001.pdf-14-Unnamed_0; jo3c02868_si_001.pdf-15-Unnamed_0; jo3c02868_si_001.pdf-16-Unnamed_0
Genes (11): F9, HSPB8, C4A, C3, C6, MAMLD1, H1-0, C5, F12, F8, C2

Column: jo3c02868_si_001.pdf-17-Unnamed_0; jo3c02868_si_001.pdf-18-Unnamed_0; jo3c02868_si_001.pdf-19-Unnamed_0
Genes (10): FOXRED1, C6, C5, HM13, MAMLD1, F10, F11, C2, C4A, C3

Column: jo3c02868_si_001.pdf-20-Unnamed_0; jo3c02868_si_001.pdf-21-Unnamed_0; jo3c02868_si_001.pdf-22-Unnamed_0; jo3c02868_si_001.pdf-23-Unnamed_0; jo3c02868_si_001.pdf-24-Unnamed_0; and 1 more
Genes (9): FOXRED1, C2, C5, H1-0, C3, C6, C4A, HSPB8, F12

Column: jo3c02868_si_001.pdf-26-Unnamed_0; jo3c02868_si_001.pdf-27-Unnamed_0; jo3c02868_si_001.pdf-28-Unnamed_0; jo3c02868_si_001.pdf-29-Unnamed_0; jo3c02868_si_001.pdf-30-Unnamed_0; and 1 more
Genes (10): F9, F12, C3, F8, C6, H1-0, C2, C5, C4A, HSPB8

Column: jo3c02868_si_001.pdf-32-Unnamed_0; jo3c02868_si_001.pdf-33-Unnamed_0; jo3c02868_si_001.pdf-34-Unnamed_0; jo3c02868_si_001.pdf-35-Unnamed_0; jo3c02868_si_001.pdf-36-Unnamed_0; and 1 more
Genes (9): C5, C4A, C6, HM13, C3, F10, FOXRED1, F11, C2
